Gene lists read by software from the paper's tables and supplementary files (Rummagene). Names were converted to human gene symbols, whatever the organism studied; row order is not kept.

Genes (764): GUSB, STAB1, CYP4A22, TENM4, SLC44A2, LNPEP, FGFRL1, LMBRD1, TSPAN6, FOLH1, CCT2, HEG1, GGT1, COL5A2, ZC3HAV1, ASGR2, SULF2, BCHE, CFH, MET, SERPINA5, LMNB1, F2R, IFNAR1, NRCAM, ECE1, POR, NPTN, ABCA2, CD163L1, SEMA4D, LPA, GC, HLA-DQA1, ACADVL, CD302, CDH2, TRAM1, PLXNA4, SELENOP, CD59, BTN2A1, PLOD2, PIGS, HDGF, TMEM87A, CTSA, ASGR1, CES1, FGB, TMX3, LGALS4, F2, CPS1, HSPA6, BCAM, CPQ, LTBP2, PBXIP1, GOLM1, ERAP2, CALU, CLU, HLA-DRA, CDC23, TGOLN2, ACADS, PLOD1, P2RX4, C8A, ITGA2, GBA1, TWSG1, TPP1, HLA-DRB3, CPM, SMS, NEO1, CLEC1B, EGFR, IL6ST, STIM1, CNTNAP1, GALNT1, ADAMTS2, TMED9, IGSF8, EDEM1, PIEZO1, CREG1, HSP90B1, SORL1, CLPTM1L, C1R, UBXN4, CEACAM1, FTH1, MINPP1, HS2ST1, FAT4, CBLN2, FBLN5, CTSD, HNRNPU, CADM1, SLC39A6, CD276, FETUB, EFEMP2, TENM3, FAT1, ENPP3, PKD2, ARPC5, TLR2, C3, TOR1AIP1, HLA-C, CTSC, ART4, KRT18, ITGAD, CNN3, APOD, MACF1, ITGA3, TINAGL1, MPEG1, ERAP1, MAN2A2, ITGAV, ATP2B2, WDR1, AQP1, SLC35A5, CLN5, LAMA1, LYPLA2, COL6A3, SUN1, CD55, SPARC, SOD2, KIT, RAB21, POGLUT2, MIA3, HRG, GGH, TMEM245, FAM171A2, GNS, SLC39A14, APP, TM2D3, MYORG, SLIT2, CXADR, MTTP, ICAM2, ENTPD5, ERLIN1, VAT1L, CD33, IGF1R, SULT2A1, PTK7, PCDH9, POSTN, CTTN, CAPG, TMEM178B, IGSF3, CD109, CP, CTSH, DPYSL2, ATP1A1, TIMP1, CPA3, ABCC2, ASAH1, MYL12B, PLBD1, SERBP1, MGAM, ITGAL, NRP1, L1CAM, FSTL1, MMRN1, NCAM1, APMAP, LAMC1, UGT1A4, GLUD1, P4HA1, THY1, DAG1, MEP1A, BST2, SIAE, TREH, M6PR, PRKCSH, HPN, LEMD2, HPR, ANPEP, ICAM1, ITGAM, AZU1, TFR2, ANO6, ERBB2, PRCP, CRELD2, CR1, P2RX7, ENPP7, ANGPT2, GOT1, PYGL, CPB2, FKBP9, ERBB3, ALDH1A1, LCN2, TMEM106B, ASPN, GFRA1, FBN2, TFPI, PPT1, TOR1AIP2, BTD, HSPD1, TMTC4, EMILIN2, ABCA1, GLB1, CYP8B1, DPP6, LRP1, VCAN, ABCA6, TXNL1, ANGPTL2, OIT3, ADGRG6, CDH5, NUP210, PLXNA2, ALPL, COL5A1, LAMP1, TMUB1, ANGPTL3, PLXNA1, CFI, CD48, KLKB1, ENPEP, EPHB2, SERPINC1, PLXNC1, UBA1, PPIB, PPIA, SDK2, SIRPG, CDH13, GSK3B, CASK, ADGRF5, PLTP, AGXT, C4BPA, DPP4, FAM234A, PLOD3, FUCA1, SGCD, TENM2, SUCO, ITIH2, COL6A1, SEPTIN7, MPO, SULF1, C4BPB, FCGRT, MAN2B1, NCAM2, LAMA3, C1QA, CEMIP2, SCG3, SART3, CALCRL, PXDN, LAMP2, LAMA5, SLC4A1, INSR, SCG2, APOM, EPCAM, GUCY1B1, SERPING1, CFHR5, COL6A5, CNTNAP2, PSAP, GNPTAB, FBN1, IL17RB, MARCKS, BSG, TLR3, HNRNPL, TGFB1, HUWE1, DPP3, FBLN2, ITPR1, MRC1, LAMA2, HSPA9, IGFBP3, SIGLEC5, CD38, PLD3, NUDCD2, TNR, NOP56, C7, F12, H6PD, LRRC8A, FAM20A, ATP1B1, TLR7, CRTAP, HLA-A, HLA-DRB4, APOB, ALCAM, LTBP4, ACTR2, PODN, HLA-DRB5, KHK, ORM2, CLSTN2, UGT1A9, PTPRM, CPD, FAP, HEXA, DCXR, CD163, ECM1, IL17RA, ITGB3, GPLD1, FGFR2, PPM1B, KDR, PLBD2, FLNB, PCBP1, PTGFRN, EMC1, ALK, NAAA, LAMA4, NECTIN1, BST1, C4B, MPZL2, DPP7, SLCO1B1, SERPINE2, RCN1, SNRPD2, ENPP1, MAN1A1, SGCB, AHSG, CD44, PSMA3, NCLN, GALNS, P3H1, JCHAIN, FGG, LIPA, ACTBL2, SIGLEC14, PIGR, MFAP1, GRN, SMC3, LTF, TNC, TF, RNPEP, HYOU1, COLGALT1, HNRNPH2, SLC3A2, DCN, CD151, MGMT, ADGRE1, TUBA4A, LRRN3, YTHDF3, CPXM1, TSPAN3, CELSR3, TM9SF3, HLA-B, ADGRA2, ATRN, ITGA4, SFRP4, ADAMTSL4, CORO1C, COL14A1, FGA, FGL2, CD63, TEK, GCDH, TNXB, RCN3, ACAN, CDC50B, SERPINA10, FLT1, HSPA8, BCLAF1, PON2, MEGF9, MXRA5, SBSPON, ST3GAL1, MEGF8, TAP1, AGL, FCGR1A, SUSD2, HCFC1, GFRA3, OLFML1, RNASET2, ADAM10, SIGLEC1, B3GNT2, TSPAN8, ADAMTS12, BTN3A3, PRG4, CNTN3, SLC44A1, KLB, ALDH2, ALDH7A1, ADGRL1, LRG1, UGT2B15, TLN1, SMOC1, LEPR, CLDND1, DSG2, FBLN1, F10, CNTN1, ASPH, HLA-DPB1, EMILIN1, SCARF2, C6, TLR1, CSPG4, ADA2, THBS1, COL1A2, ADGRL2, CTSZ, OS9, KRT8, ABI3BP, ERMP1, NID2, MDH1, COL18A1, CAPN2, NAXD, LTBP3, MEGF6, GLCE, CEACAM8, ACP2, SIGLEC10, PLAUR, ADAMTSL2, SCARB2, NT5E, AADAC, ENG, HSD17B6, ATP1B3, ADGRL4, PLXND1, TMEM87B, ITGB5, TMEM131, MCAM, PTPRF, EFNA3, GAA, GOLIM4, NFASC, GXYLT1, ABCA8, MMRN2, AOC3, SERPINA1, NCAN, GFRA2, TLR8, MME, GGT5, F11, GLA, NUDC, ITGB2, AFM, MAN2B2, MERTK, AZGP1, PECAM1, CYP2C8, LMF2, SERPINA3, COBLL1, STT3B, SERPINH1, PAK2, CSF2RA, ITGA9, ST3GAL6, NRP2, HSD11B1, ITGB1, COL1A1, LTA4H, UGT1A3, ILF3, CDV3, SSR2, SNRNP70, VTN, GGT7, FAS, LYVE1, OLFML3, SEMA3C, SERPINA4, SLC4A7, ICAM3, DCAF8, DBH, C8B, HSPA13, ACADSB, CTSF, APOH, CNTN4, ANGPTL6, SERPINA7, RELN, SEMA4A, CD47, SEZ6L2, IL4I1, THBS3, HSD17B4, PON3, VNN1, ITGA5, RCC1L, HAL, FKBP10, P3H4, CD209, PCDH1, PLXNB1, LIFR, HSPH1, TSPAN13, CTSK, EPRS1, PLXNA3, ACSL1, ANO1, YWHAG, PCYOX1, HSPG2, STT3A, ARSD, SLC43A3, OSTM1, COX6B1, CDCP1, LAMC3, CACNA2D1, CD36, ELAVL4, LUM, MYL6, PON1, ALDH16A1, PLAA, PLXNB2, NOMO3, HLA-DRB1, SLCO1B3, CDHR5, ICOSLG, RPL37A, CANX, GPNMB, F5, LAMB2, LY75, THSD7A, LGALS3BP, NAGLU, THBS2, THSD4, ADAM17, SUN2, TUBB3, ITGAX, COL5A3, CD101, GOLM2, MSR1, SERPIND1, TFRC, CTSL, ST6GALNAC6, RNASE6, VWF, NCSTN, TPP2, CADM2, OGN, SEL1L3, CDC50A, C2, POGLUT1, ITGA6, BPNT2, FERMT2, AASS, STAB2, FMOD, MRC2, CPVL, ITGA11, MYH9, GPC1, ENTPD1, TOMM70, OPA1, LGMN, CRELD1, CLPTM1, ORM1, NOTCH1, AGRN, CLCN5, SYPL1, ERP29, CD6, DSC2, COL6A6, KNG1, PLVAP, MFAP4, HP, CD40, CYBB, PTPRJ, KEL, TMED4, DMD, DHX9, ACE, MASP1, C1RL, CFHR3, CDH6, ELANE, ARSL, PTPRG, P2RX3, COL6A2, FN1, OPCML, IGF2R, HPX, FBP1, MARCKSL1, COL3A1, FKBP7, SIRPA, COL12A1, HMCN1, PRELP, NAALADL2, SLC7A1, GLG1, LTBP1, CNTNAP5, PCBP2, SLC27A1, MFAP5, VIM, CD74, BGN, ADGRB3, MST1, POGLUT3, CD82, MFGE8, CD14, CNTN2, ERO1A, UGP2, ADAM22, SORT1, UGT1A1, COMP, AEBP1, ITGA1, INHBE, HLA-DPA1, PTPRC, SEL1L, CPN2, CFHR1, SELP, LAMB1, ITPR2, ACO2, CHGB, TOR1A
Column: 41467_2022_31472_MOESM9_ESM.xlsx-Supplementary_Data_9-Unnamed_2
Caption: we expanded the characterization of core fucosylation from HCC tissues using a TMT-based quantitation approach3**7**  Supplementary Data 7

Genes (1153): MBP, PLOD3, ENPP4, CHRDL1, KNG1, ICAM1, ADGRE5, DPP7, STIM1, JAG1, CTSK, MYL9, BSG, ADAM10, TM9SF3, FLNA, GPNMB, HLA-DRA, SIRPA, P2RX4, SEC23A, CTTN, ANO4, GOLM2, KIF5C, GUSB, C9, LRP1, PTK2, LMNA, HPX, CAPS, PDLIM1, LMBRD1, CDH2, PLTP, P2RX7, PRNP, PKD2, ARSL, TMPRSS15, VASP, INSR, CEACAM6, CXADR, FBLN2, CADM1, WASF2, PPIA, SERPINA7, CSF1R, CD68, VASN, PCDHB9, CTSG, SERPING1, ECE1, CERS2, JCHAIN, SLC39A14, PODXL, ITGAX, NAALADL2, C6, ITPRIP, ERO1A, FUT3, THY1, EMB, SERPINA10, DCBLD1, BABAM1, NECTIN1, MEGF6, NPTX1, TFPI, ATRN, MDGA1, UBXN4, CRISPLD2, THBS3, VWF, TNFSF13, CHPF, ERBB2, PIGR, H6PD, CD48, RPL3, TNFRSF11B, HLA-B, TPST2, F11R, MUC4, MSLN, ERAP2, SPON1, CD79A, PTPRK, CD44, ST14, CTSF, SUSD2, MRC1, TFRC, C1RL, LSAMP, CAD, MUC16, TOR1AIP1, KIT, DYNC1LI2, AGRN, MPZL2, ENTPD5, ITGA11, NCEH1, BST2, VCAN, ADAMTSL4, SPINT2, TRAP1, SPPL2B, PTGDS, ELOC, MFAP4, TOR1B, IGSF8, UBE2V1, SCUBE3, ERP27, POMT1, OLFML1, TAGLN2, PCSK5, TCN1, MARCKS, THSD4, FBLN1, CAST, CELSR2, SLC2A1, GALNT3, CHSY1, ANGPT2, FGG, SORL1, HNRNPD, HGFAC, SUSD1, GALNS, OS9, CEMIP2, NID2, SLC5A1, UGT1A10, TRAM1, HGF, ACADVL, CMA1, NPC2, MEP1A, LNPK, ENTPD1, FRAS1, CPVL, C4BPB, AIMP1, SLIT2, APOH, TSPAN9, ITGA9, NECTIN3, PTPRF, YWHAH, GALNT1, HNRNPL, FGB, M6PR, NAGLU, CD200R1, PLXNB2, GALNT5, ELAPOR1, BDH2, TXNDC11, LEMD2, NPC1, LY75-CD302, TOR1AIP2, SNRPD2, SST, PEBP1, BLTP2, CTSD, ADGRA2, NMT1, DCN, LRP10, SLC39A6, COL16A1, ANTXR1, FBN1, DCHS1, ERO1B, PFN1, P3H1, GRN, LBP, SUMF2, AEBP1, SETX, GGT5, COL1A2, ATP2B4, TMEM131L, ACP2, ITFG1, CD274, CD22, GPLD1, NEU1, SVEP1, MET, SBSPON, CREG1, ATP1B3, SIDT2, RPL27A, GLT8D1, GGCX, B3GALT5, HLA-DPA1, TTC17, SIGLEC1, PCDH1, TNN, SERPINC1, LUM, CLN5, SERPINH1, LAMP1, GREM1, KLKB1, ESAM, ANXA6, HSPG2, MAN1A1, FOLH1, SPARCL1, ADAMTS7, FCGRT, SGCD, HYOU1, GNPTAB, FCGBP, BPNT2, ATXN3, IDH1, NPEPL1, EPHB2, UGT8, CFHR3, VIM, ICOSLG, THSD7A, GAS6, TCTN2, SEMA3C, ABCA1, TLN1, PTGS1, HNRNPH2, CR2, MAN2A1, LRPAP1, ITIH3, LAMC3, MERTK, LGALS3BP, B3GLCT, SLC1A5, COL12A1, TNXB, NECTIN2, IKBIP, KLK6, GABRP, PON2, SGCB, CGB3, ELANE, CAMK2D, SCUBE2, LAMA2, ST8SIA3, STRN, ACTR2, EPCAM, FGFR2, FOXRED2, LGMN, EIF5, SLC15A1, NCAM1, MME, DTL, MMP8, FAM234B, UQCRC1, RACK1, CHL1, TMEM87B, SERPINF1, CRTAP, COL6A3, ADAMTSL3, PARK7, ADD1, ISLR, TLR3, SULF1, HLA-DOB, POGLUT2, CLTCL1, GAA, ERMP1, ENG, FRZB, GLG1, PCSK7, ECM2, UGGT1, GC, FABP5, TOR4A, CNN2, WNT11, TMTC3, CFHR1, CSF2RA, DPYD, LDLR, QPCT, TIMP1, PLA2G15, OGFOD3, NUFIP2, CD58, FAT1, APOB, SEMA4D, MINPP1, RCN3, NPTN, NUCLEOLIN, RNASET2, LAMB3, HEXA, SUN1, MFAP5, VCL, LCN2, HPR, VTN, CD53, CLDND1, SI, PTPRJ, PTGS2, ECHS1, ACAN, GLA, HS2ST1, MPEG1, ITGB5, COLGALT2, FAP, TGFB2, DPYSL2, PON1, SGCE, PXDNL, BAZ2B, CLCA1, ABI3BP, ANP32A, SERPINI2, TM2D3, C1orf210, TMX3, SSR2, CNPY3, SEMA4G, DMD, KIAA0319L, CAPN2, PCBP1, UGGT2, COL3A1, SEC13, SERPINE2, TSPAN6, GLB1, ADAMTSL1, NRCAM, PLAUR, APOD, HNRNPK, GGT1, ADA2, H1-10, CTRL, ADGRG1, RNPEP, COMP, B3GNT2, AOC1, BTN3A1, SHBG, ACTN4, KLB, ADAM28, CTBS, ZNF880, CEACAM1, SEMA4B, GNPTG, COLGALT1, KRT8, SMPDL3A, F2, AZU1, RANBP2, WNK1, ST6GALNAC1, ITGAL, HLA-C, ACO2, CD63, ALCAM, GPC1, EIF4G1, CSPG4, SGSH, NRP1, GP2, EEF2, ITGA2, RBM15B, ALDH16A1, C1R, CDC50B, BCAM, AGT, UBA1, F11, PDGFC, CNN3, SCG3, TM2D1, CD163, THBS2, MPO, AOAH, CEACAM5, HDGF, ITCH, SEMA4C, RPS4X, IL1RAP, AMY2B, FAM3D, LY86, CDHR2, ADAM15, LGALS9C, PNLIPRP2, GXYLT1, ACAT1, APOM, APLP2, IGFBP3, PCBP2, SELL, CSRP1, ARSB, LAMB1, ASPH, MMP1, SULF2, ADAM17, ERBB3, ITGB3, CTSZ, AMBP, SYPL1, IFI30, KLK11, ETFB, PROM2, ILF3, ICAM2, PIGT, HLA-DRB5, EDEM1, SIAE, PTEN, PCDHGB2, CLPTM1L, KDM3B, ENTPD3, EFEMP2, ENPP1, ADGRD1, BIN1, SERPIND1, LRIG2, VWA1, NHLRC2, MAN2B1, CALU, LAMA1, COL4A2, SPOCK2, FN1, CNTRL, SERPINI1, FKBP7, ADAM9, PGAP1, DPP4, ATXN10, ADAMTS12, DKK3, OLFM4, LAMB2, PVR, WFDC2, LIPA, ACP3, ADGRG6, SUCO, CDH13, GMPPB, MXRA5, COL11A1, ITGB1, OMD, SSR1, SPPL2A, MST1R, HADHA, PPT1, LPA, EPX, ITIH4, MTDH, COL5A1, MPZL1, IL16, ANGPTL2, ITGAM, CP, CD14, RPL7, PAIP1, P4HA1, CD38, PDGFRB, LNPEP, CPM, LAMC1, ACSL5, ENO1, PCYOX1, TACSTD2, USP14, ORM1, HP, CACNA2D2, LAMA3, TKT, PRG4, PTGFRN, MST1, MUC2, FGA, IGFALS, F3, ITGA7, ITGBL1, FKBP10, WFS1, CPNE1, IDUA, TSPAN3, P4HA2, CACNA2D1, LOX, CTSC, ATP6AP1, FSTL1, TSPAN13, PROC, SLC44A4, BTD, POFUT1, HSPA13, PDIA2, ITGA6, STEAP4, CYGB, CDH6, LAMP2, ITGA3, WNT5A, ITGB4, MEP1B, ALPL, CTSA, CFHR5, FCGR1A, NOTCH1, PLD4, C3, CRISP3, BCLAF1, TLN2, CD36, STAB1, LTF, PTTG1IP, SCARB2, PLBD1, CD109, LAMC2, FUT6, MUCL3, PTPRM, CPD, NCSTN, LMF2, HLA-DPB1, EOGT, PTPRH, TSPAN1, NOMO1, ADGRF5, HRG, CDH5, C4B, LAMA5, PLEC, MCAM, IGF2R, BEND5, COLEC12, A1BG, LYPLA2, ERP29, SP1, CES1, ABCA2, POSTN, TINAGL1, GPR107, MMRN2, NEXN, COL15A1, PAMR1, ITIH5, SLC12A4, FETUB, DEK, SYNCRIP, CPB2, CDH17, MYH11, MFGE8, IL4I1, TENM4, CORO1C, TXNDC16, MUC6, FBXO43, RPN2, TLR2, FNDC1, ITGA1, EXOC1, ADGRL4, CLIC1, ATP1B1, RNASE1, MYL6, FUCA1, TIA1, KERA, PRG2, NRP2, NPC1L1, CAP1, CLEC2B, CPQ, ENPEP, FMOD, NEMP1, ERAP1, C2, SDK1, SERPINA3, CFB, SCARF2, CFP, POFUT4, C8A, SRPRA, POGLUT3, CILP, PDLIM5, CD40, PLS3, HEXB, C8B, SEL1L, DMBT1, KIF2A, ITGA4, TMEM181, ANPEP, TPI1, ASPN, NTM, RAB21, KRT18, CDH11, MASP1, TMEM87A, ORM2, COL6A1, TMED6, P3H4, PLBD2, SMPDL3B, CD74, SLCO2A1, MYH9, AHSG, PTK7, CD82, EPHB4, TSPAN8, SUMF1, THBS1, SOD3, ERV3-1, C4BPA, PLXND1, PPIB, MUC17, OLFML3, APOF, THBS4, BGN, ADAM22, PAPPA, ERLIN2, CD47, CASR, PPIC, SIGLEC14, KIRREL1, ADAMTSL2, YWHAB, TPBG, LRIG1, IL17RA, FAM174B, RPL19, EDC4, ACHE, ABCA8, PDGFD, CCN4, CAPN1, PTX3, ACE, FAS, B4GALT5, EML4, PSAP, CD180, CR1, CRELD2, CDCP1, LRG1, CBX5, AZGP1, ADGRF1, PGLYRP2, MUC5B, RCN1, CELA3B, CPXM2, MUC5AC, CEMIP, CDHR5, DUOX2, SERPINA6, LCT, ADGRE2, SLC12A7, MPPE1, ALDH9A1, ITGA5, CUZD1, ITM2B, CTSB, CFI, VPS4A, CPE, HSP90AA1, PABPC4, LTBP1, EIF2S2, F8, SIL1, TIMP3, LUC7L3, MARCKSL1, TNFAIP6, CNTN4, FREM2, MIA3, ITPR2, CELA3A, PCSK2, PLXNA1, PLXDC2, NAXD, PLXNB1, APP, TFG, CALR, OGN, FLNB, PODN, GAL3ST2, MACROH2A2, RB1, CEACAM7, ETF1, COL5A3, EGFR, CTSL, CD276, CLPTM1, POGLUT1, LAMA4, SLC44A2, LGALS4, EPHA3, SLC43A3, TUBB2B, HEG1, ARSD, CLU, AOC3, IL1R1, PLXDC1, MAN2B2, ATP6V1B2, ITGB2, RPS25, QSOX1, SOD2, LAMP5, EPS15, LRP11, CDC50A, COL5A2, CALD1, IL6ST, C5, SARS2, FRRS1, CEACAM8, TCTN3, STAB2, LXN, TENM3, DES, DSG2, VNN1, PDE3A, PIEZO1, PLOD1, CNTNAP1, GLCE, GNS, AGTPBP1, EMILIN1, SLC9A7, NOTCH3, RPN1, COL14A1, MANBA, HSPA6, AGA, CNTN1, CHGA, HLA-DQA1, PICALM, GZMH, CD46, NEO1, ACAA2, FLT1, ANO6, ZC3HAV1, CD55, SNED1, COL28A1, TXNDC15, STT3A, CPA3, TPM4, CEL, VCAM1, PLVAP, PRELP, PRCP, EFCAB14, GZMA, SNRPA1, BST1, CD163L1, FGFR1, LOXL2, PXDN, AFM, PLD3, SRSF3, RNASE6, PNLIP, HSPA1A, CD2AP, GAPDH, DSC2, NUP210, YWHAG, TF, OSTM1, HSPA8, PPIF, LTBP4, TLR8, SERPINA5, DAG1, CYBB, ST3GAL1, F12, MOXD1, PAK1, CD34, HP1BP3, DAAM1, DHX9, GGH, ANO1, TCTN1, BCHE, PTPRC, SEMA7A, ABRAXAS2, ADAMTS2, CELSR1, ITIH2, NTN4, ECM1, PHLDB1, BPIFB1, LMCD1, FLNC, HEPH, OSMR, TMEM219, PBXIP1, CASD1, NUDC, PLXNC1, IFI16, PIGS, CCDC80, MSR1, COL1A1, TNC, GBA1, GGT7, TMEM245, PROM1, LMF1, EMC10, TGFB1, EDEM3, SELENOP, PECAM1, PRPF19, APOL1, CADM4, RRAGC, SLC44A1, L1CAM, CPN2, ITIH1, SSC5D, PYGB, EMC1, FAT4, FKBP9, LOXL4, TPSAB1, NMNAT1, IPO5, TMPRSS2, SERPINA4, NCF2, SLC3A1, RPL9, SORT1, NAAA, ITGB8, LRRC32, EARS2, SERBP1, TMEM131, SERPINA1, LMAN2, TOR1A, TTYH3, GCNT3, ERLEC1, GLB1L, SUN2, HLA-DQB1, SLC4A1, MELTF, APOC4, ICAM3, CD59, FBLN5, NTRK2, TMEM259, YWHAZ, UBAP2L, SPARC, C7, MACO1, NT5E, MSN, MEGF8, HNRNPU, MGAM2, APMAP, RAB5C, SH3KBP1, AHSA1, HECTD3, TMEM231, TMEM106B, HLA-DMB, NAGA, GET3, HLA-DRB1, PIGN, JPT1, FAM234A, MUC13, IGF1R, ITGB7, PPP3CA, CNNM4, TGFB3, HMCN1, WNT5B, ANXA2, MMRN1, CARS1, RCC2, PLAT, PLAU, HLA-DRB3, SERPINB1, PLXNA2, COL6A2, MRC2, MIF, P3H3, SLC6A14, ITGAV, LRRC15, PRKCSH, PDCD6, PLOD2, NCLN, BMP1, NPR3, TPD52L2, SLC7A1, PKD1, PDGFRL, OLFML2B, C1QTNF3, C1QA, DKK2, MGAT4A, SLC3A2, LGALS9, GOLM1, EMILIN2, ASAH1, SLC25A24, LTBP2, STT3B, FGL2, SH3BGRL, EIF5B, AADAC, SEL1L3, TWSG1, FAM174A, HGSNAT, DPEP1, PM20D1, CFH, SFRP4, HSP90B1, ACE2, HMGB1, GANAB, HLA-A, COL6A6, SLIT3, CPXM1, POF1B, LYVE1, ITGB6, SIGLEC10, LDHA, ITPR1, PILRA, PGM1
Column: 41467_2022_31472_MOESM14_ESM.xlsx-Supplementary_Data_14-Unnamed_2
Caption: glycosites from 860 glycopeptides (with ≤2 missed cleavages) across 6 paired samples (Supplementary Data **12**)  Supplementary Data 12

Genes (1230): PSAT1, TINAGL1, CCN2, MAT2A, P3H4, POFUT4, TACC1, H1-10, F10, FRZB, SLC43A3, CD53, IL1R1, C1RL, CNTNAP1, HGF, F2, SEMA7A, NTN4, DCN, SELL, FBLN7, PTPRJ, GGH, PRG4, SLC39A6, SPOCK2, PECAM1, RACK1, AOAH, FUT3, COL12A1, PPT1, FOLH1, CSRP1, PLXND1, IDH1, VIM, ITGA4, PGAP1, NSF, SPPL2B, COL14A1, MUC17, ITGB4, PFN1, LAMC1, CPA3, PIGS, UBA1, CADM1, NRP1, MAN2B1, CFI, TIA1, LAMA4, NCAM1, CD276, CRISP3, LILRB1, HNRNPD, CELA3A, AOC3, MYO1B, FRAS1, MPZL1, IKZF1, ALPG, PAPPA, EFNB1, TF, MGAM2, CASR, PDGFC, RAB21, DPP7, CHRDL1, SLC6A14, CFB, MSI1, UGGT1, TMPRSS2, MPO, GANAB, VASP, MPPE1, CP, PLXNC1, HDGF, SGCB, ALCAM, CD79A, DCPS, EPHB3, UGT1A10, CAPN1, COL1A2, MSN, PCSK7, SUSD1, TPBG, PXDNL, P2RX4, TMEM219, COMP, TTC14, BEND5, PRKDC, AFM, SLC39A14, FAM3D, NMNAT1, PPP2R2A, FKBP7, TFPI, COLEC12, PPIA, ADAM9, F2R, C4B, GNS, KLK11, SOD3, CDH5, PCDHGB2, WFS1, PCSK5, SPON1, VSIG10, JCHAIN, HP, OSTM1, PROM2, MINPP1, CD48, SUMF1, HSP90AA1, SMPDL3B, IFT74, TPSAB1, CR2, HLA-B, AMY2B, ITGB1, ITGA3, SLC12A7, MDGA1, HECTD3, PIGR, OLFML3, CLIC1, SIGLEC11, TGFB3, LDLR, ACTR2, ADGRE3, NUCLEOLIN, COL6A1, PTK7, PVR, XRN2, LIFR, ITGAX, ENPP2, NECTIN2, PICALM, KLK1, SLC25A24, UQCRC1, TGOLN2, RANBP2, EFCAB14, TPT1, HGSNAT, NEO1, MTDH, CTSA, BDH2, ATP6AP1, CDKN2AIP, CHST4, A1BG, NRCAM, FLNB, CES1, SLC5A1, ELANE, DPP4, TSPAN13, COL5A3, MST1, LGALS3BP, AADAC, CD44, ANXA6, ADGRF1, EARS2, SLC1A5, HGFAC, ST3GAL4, DAB2, PSMB10, GNPTG, BST1, CLEC2B, MXRA5, NEMP1, SERPINA6, EPX, ATP2A2, KIF21A, CDH6, MTA1, PDIA2, PCDH1, FREM2, PLD3, PAIP1, TTYH3, TNFAIP6, PLTP, ADD1, NID2, B4GAT1, HLA-DRB1, PLEC, STXBP1, SELENOP, EFEMP2, TMEM245, CD82, MID1, TMED6, HLA-DRA, ITGA11, ASPN, VCAM1, IKBIP, SSR2, LY75-CD302, AEBP1, CAST, LOXL2, NPTX1, INSR, C9, ETF1, EIF5, ADGRD1, MUCL3, SUMF2, CGB3, CLPTM1, SLC3A1, MIA3, TSPAN31, ADAMTS12, APOM, LGMN, PHLDB1, TOR1AIP1, CDCP1, CPQ, PNLIPRP2, GNAI2, STRN, DCBLD1, SLCO2A1, PML, NEU1, SMPDL3A, MYL9, LAMB2, LTF, SLC44A4, THSD7A, ERP29, CAPN2, TKT, GTF2I, MBP, KRT8, ABCA2, SPIN3, VWF, CMA1, FKBP9, ISLR, MUC16, WNT11, PRELP, LGALS4, C18orf32, GBA1, ITGAM, TAGLN2, MELTF, SGSH, TFRC, P4HA1, YWHAZ, ITIH4, HEPH, PCDHB9, PRG2, CADM4, IGSF8, NOMO1, EIF3M, LTBP1, CEMIP, EIF1, FCGR1A, CNPY3, GOLM2, CFHR1, NPTN, CNTN1, NECTIN1, CTBS, WNK1, CNN1, ENTPD1, TXNDC11, FLNA, PLXDC1, NUDC, RALGAPA1, OSMR, PCBP1, ITPR1, SIL1, PDLIM7, FIP1L1, ERBB2, SERPINA5, SYPL1, PTPRD, CD274, CDHR2, COL6A2, ORM2, USP14, PLBD2, AOC1, NUP210, PODXL, PTPRF, GAPDH, CEL, SIGLEC14, ECM2, TGFBR2, TMTC3, CTSZ, ANP32E, CLDND1, MAN2A1, TCN1, ACTN4, ADAM17, ATRN, HSPA8, PLOD1, MUC5AC, FKBP15, C1R, SCG3, LAMA2, LUC7L3, ACAN, ITGA2B, SIDT2, ARHGEF7, CD36, PNLIP, F12, RPN1, ZNF148, P2RX7, CPE, SND1, EFNB2, ALDH2, CORO1C, LMBRD1, FUT6, PTGS2, BTD, AHSG, CEACAM8, MAN2A2, HNRNPUL1, ANGPTL2, POGLUT3, CEP290, PBXIP1, CPVL, MNDA, TMED4, GGT7, PLXNB2, LBP, IL17RA, SLC3A2, PRKCSH, CD58, NOTCH3, ADGRG1, MYL6, RCN3, CHL1, C6, SERPINI1, RAB5C, SIAE, CXADR, SETX, HNRNPH2, PTGDS, DPEP1, POMT2, FMR1, UGP2, SLC2A13, CLN5, LSAMP, SERPINI2, ENTPD4, PRNP, HLA-DRB5, ACO2, DCHS1, ITIH2, KIF5C, CERS2, LMNA, GLB1, SEC13, TIMP3, PLXNA2, ADAMTSL3, ERAP1, SLC7A1, ACADS, PTPRC, ENO1, ITPR2, KRT19, CTSL, PRRX1, COL1A1, ITIH1, ACSL5, ADAMTSL4, APOD, SCUBE2, MMRN1, CTSH, MFAP5, CD37, COL16A1, ROBO1, KDM3B, CELSR2, NPC1, HSPG2, FABP5, SEL1L, SERBP1, MERTK, ST3GAL1, BACC1, C2, HMGB1, BCAM, MAP2K1, COPA, FAM174B, PTPRH, SLC2A1, SI, MGAM, ITGA6, DPYSL2, FKBP10, MRC2, CHGA, SUN2, ITGA1, COL6A3, KLC1, LRRC32, NT5E, HMCN1, HRG, TNIK, ERO1B, GGCX, TXNDC16, GALNT1, NPC1L1, PROM1, RNASE6, EDEM1, FBLN1, TPST2, CEACAM6, ANTXR1, RPN2, GC, MADCAM1, LXN, ADAM10, ITFG1, TMEM87B, COL3A1, GFPT1, LUM, NUP214, SMOC1, RIMOC1, TPP1, PPP1R18, LAMC3, LAMA5, LRIG1, YWHAQ, GOLM1, FRYL, PTPA, HMCN2, ENPP4, DMBT1, LOX, EIF4G1, FGFR2, HNRNPU, HLA-DPA1, RCC2, CLU, PAK1, PLBD1, PLXNA1, C7, OMD, LRP1, CDC50B, SGCD, NCSTN, ANGPT2, ARPC5, IL1RAP, SGCE, P4HA2, AFDN, EGFR, HSPA13, LAMA3, ATP1B3, CTSC, PON2, LMAN2, P3H1, LGALS9C, COL5A1, TOR1AIP2, ICAM1, FBLN2, KERA, PAMR1, F11, CYBB, CWC15, PEA15, DSG2, CAP1, CCDC126, QSOX1, HSPA1A, TMEM181, PPM1A, NECTIN3, CTSD, SERPINA1, EMILIN1, DKK3, LAMB3, TUBB2B, TM9SF3, GLT8D1, TMEM87A, CSPG4, KNG1, ITM2B, NHLRC2, CNOT3, PIGN, TSPAN3, THY1, LCP1, NAALADL2, CCT8, KRT7, HYOU1, ANXA2, POSTN, SCARB2, CHPF, TNC, C1orf210, CD38, SFRP4, NOTCH2, MMRN2, NPC2, EPRS1, FCGBP, CRELD2, RECQL, CAPG, LGALS9, FCGRT, PCSK2, NCLN, ELAPOR1, MAN2B2, PGLYRP2, VNN1, NAAA, CD163L1, F11R, ITGB5, MANBA, THSD4, LMF2, CD180, ERMP1, PTTG1IP, EEF2, GGT1, PLAT, YWHAB, SPTAN1, GAA, ITGB2, IGSF3, PDGFRA, PLS3, RNASE1, CRISPLD2, NUFIP2, LCN2, VCL, MYORG, CDH17, SHARPIN, MCAM, ADAMTSL2, ITIH3, C4BPB, CHSY1, TACSTD2, TLN1, MFGE8, VPS13C, CCDC80, RRAGC, GABRP, OPTN, EPB41L2, CDH13, PON1, HLA-C, LIPA, C1QA, LRIG2, FN1, ACP3, ASAH1, ACAT1, ITGAL, HLA-DQB1, CTRL, BTN3A1, AZGP1, TLR7, ARSD, BSG, ESAM, FOXRED2, POFUT1, FETUB, TMPRSS15, GLA, H6PD, TOR1A, GPR107, ADGRG6, CFP, CEACAM1, TIMP1, PRCP, ABCA1, JAG1, IFNAR1, SIGLEC1, CDC50A, NPEPL1, TFPI2, GXYLT1, CREG1, SH3BGRL, SLC4A1, ARSB, HS2ST1, CTSG, ABAT, PABPC4, CUZD1, ERBB3, KRT18, CUL2, PKD1, OLFML2B, CLPTM1L, ABI3BP, HEXA, TLR8, C8A, CD34, MMP8, GREM1, CNNM4, TSPAN1, PTPRM, COL5A2, JUP, LIF, ENTPD5, TSPAN8, LCT, OGN, MET, RCN1, RPL7, SEMA4D, CD68, DNASE2, AIMP1, PTPRK, FGL2, SERPIND1, PLOD3, GM2A, POGLUT1, CD55, PSMA3, NCEH1, CFH, IDS, CALU, ADGRA2, LRPAP1, ADAM28, GGT5, LY86, LRP10, SOD1, MPZL2, PPFIA1, LAMP2, QPCT, LEPR, CDHR5, CDH11, SULF2, ECHS1, FGFR1, IGF1R, ABCA8, MRC1, IMMT, NPR3, HSP90B1, FGG, GALNS, PCDHA10, EXT2, F13B, NTRK2, VASN, ACE, DSP, C3, ITGAV, CFHR5, PPIC, CDH3, TMEM131, ITGA2, ACE2, CD200R1, CD109, AGT, ACAA2, EOGT, FSTL3, SERPINA3, CASD1, TWSG1, CLCA1, HLA-DPB1, FBN1, HNRNPL, SBSPON, CDH2, STK10, PLXDC2, CD47, CCN4, MYH9, BPNT2, ST6GALNAC1, PILRA, GZMA, CPXM2, FLNC, L1CAM, PPID, POMT1, EPCAM, IGFALS, AZU1, ALPL, VTN, CTSB, OGA, THBS4, SLC15A1, FSTL1, ENPEP, THBS2, MST1R, RPL3, TCTN2, PFDN4, GCNT3, CACNA2D2, C4BPA, ECE1, RHOG, RNPEP, HPSE, SERPINC1, SLC44A2, ICAM3, PARK7, BST2, PLOD2, MPEG1, B3GNT2, TXNDC15, RNASET2, PDGFD, PROC, FGA, EMB, IGF2R, SEMA4B, COLGALT1, NOTCH1, FAT4, ADAMTS7, WNT2, COL6A6, MUC4, DSC2, AP2B1, PM20D1, THBS3, FAS, SIGLEC10, APOB, SERPING1, AMBP, IPO5, CELSR1, PTK2, ACHE, LMF1, ELOC, PLAUR, SLIT3, APOH, CNTN4, COL28A1, SIRPA, HP1BP3, THBS1, LYVE1, TFG, MASP1, PPIB, THSD7B, ICOSLG, ORM1, VWA1, PLD4, STT3B, LRP11, SNTB2, OLFM4, AGA, SEMA4G, PLA2G15, HPX, TMEM259, UBAP2L, FGB, ERAP2, ZC3HAV1, SNRPA1, CD74, CALD1, EIF2S2, ITGA5, CPB2, ASPH, LMCD1, PDGFRB, CRTAP, ENG, B3GLCT, MAN1A1, RPL18, GOSR1, TRIM28, PDCD6, GALNT3, MYLK, SHBG, ICAM2, ITPRIP, HSPA6, TGFB1, LMAN2L, WNT5A, FAM234A, GALNT5, SUN1, NTM, SORT1, SLC9A7, RALY, GPNMB, APOC4, TRIM29, FAM174A, CRIM1, LPA, LEMD2, CPXM1, LYPLA2, KLK6, ADAMTSL1, UBE2D4, HLA-DRB4, GAL3ST2, ADAM15, TNFRSF11B, UBAP2, GLCE, DUOX2, ATP1B1, STT3A, ADA2, ALDH1A1, EPHA4, IL6ST, CD14, CD63, EVL, SEMA3C, SERPINA4, ILF3, STAB1, PYGB, PSAP, CNTRL, DAG1, FKBP14, SERPINF1, FMOD, S100A11, TLR3, HEG1, LTBP2, YTHDF3, PIGT, ITGB3, OGFOD3, MSR1, FAT1, TM2D3, ITGBL1, HNRNPK, SORL1, TNFSF13, SCARF2, C8B, TMED9, ENTPD3, CTTN, LAMP1, TCTN3, ITGA9, COL15A1, MGAT4A, MUC2, FUCA1, EDEM3, YWHAG, KIT, CSF2RA, F8, ANO9, PTGS1, SULF1, SUCLG2, C1QTNF3, ATP6V1B2, IL4I1, ITGB6, STIM1, TCTN1, CEMIP2, C5, FBXO43, SSC5D, SPINT2, KIRREL1, ITIH5, MFAP4, RECK, ADGRE2, PCBP2, TRAM1, ERV3-1, ACADVL, POGLUT2, ADGRL4, PCYOX1, SERPINA10, EMILIN2, TNXB, BCHE, SERPINA7, HPR, CNN3, PTGFRN, TM2D1, CD40, ITGB8, OS9, LRG1, F5, APLP2, HLA-DQA1, NAGA, HADHA, PDE4DIP, GNPTAB, CPD, CACNA2D1, WFDC2, PGM2L1, SLC12A2, IGFBP3, ADGRE5, VAPA, CEACAM5, MIF, GZMH, RPL9, ARSL, TMX3, BABAM1, GPC1, PODN, CA1, COLGALT2, PDGFRL, A2ML1, CNN2, TGFB2, ENPP1, SUSD2, EMC1, NAGPA, ST8SIA3, SEMA4C, TPI1, LAMC2, SLC44A1, OLFML1, DSG3, SUCO, CPM, KLKB1, CLCN3, PIEZO1, PLAU, TMEM131L, DKK2, CALR, ST14, HLA-DRB3, TMEM231, IDUA, TENM4, APMAP, SVEP1, CSF1R, LOXL4, CTNND1, UGGT2, BMP1, ALDH16A1, MUC5B, VCAN, TLR2, BGN, RPL27A, NUP153, KIAA0319L, GCA, TTC17, MARCKS, ANO6, SCUBE3, TENM3, FRRS1, NEXN, CD46, KLB, SNED1, UBXN4, ERO1A, UGT8, TMEM106B, ANPEP, SPPL2A, APPL2, ITGA7, LTBP4, PKD2, NAGLU, AGRN, MME, FLT1, CFHR3, MUC6, DEK, CD2AP, CLTC, GRN, COL11A1, NEB, APOF, TOR4A, ADGRF5, MAGOH, SPARC, F3, CEACAM7, MYH11, DHX9, CPN2, SOX6, TM9SF1, TSPAN6, SERPINE2, CA12, PLVAP, M6PR, RPL19, GP2, SPARCL1, SEL1L3, LNPEP, TOR1B, GUSB, MUC13, MEGF6, B4GALT3, HTRA2, MSLN, GLG1, FBLN5, CD163, SP1, CDV3, ADAMTS2, MARCKSL1, SERPINH1, ACP2, CILP, FAP, BCLAF1, PDLIM5, MEGF8, CELA3B, PPIF, ECM1, HEXB, GLB1L, LAMB1, BIN2, HSPA9, GPLD1, CTSF, PXDN, SLIT2, ERLIN2, SSR1, PDLIM1, B4GALT5, CD59, IFI30
Column: 41467_2022_31472_MOESM14_ESM.xlsx-Supplementary_Data_14-Unnamed_14
Caption: glycosites from 860 glycopeptides (with ≤2 missed cleavages) across 6 paired samples (Supplementary Data **12**)  Supplementary Data 12

Paper: PMC9262967 (part 1 of 2)
